Source: Rummagene, which extracts columns of genes from supplementary tables. Genes are given as human symbols even where the study used another organism, and not in the table's order.

Genes (1181): H1-5, NOTCH2, SMC2, ERP29, DDX23, TRIOBP, NUP205, RPL39, ACTA1, H2AC18, TUBA4A, CPSF1, TNPO1, KPNA3, BCLAF1, CLTC, GTPBP1, ZNF622, RAB18, KPNB1, CLPP, HSPE1, WDR43, SRGAP2, RPL10A, SERPINH1, AFG3L2, PPP4C, DNAJA1, ANXA3, H2AZ2, TPP2, TUBB2A, XPO5, PSMD6, KATNAL2, RPS17, RPL24, SLC25A24, RPL34, NNT, LRRFIP1, ETFA, CSTF3, DDX27, RPS26, PLS3, GIGYF2, EPHA2, PHB1, RPL37A, GLS, KHSRP, PSMA1, RPS19, SAR1A, HELLS, GSR, DDX18, UQCRC1, PPIB, SERBP1, SOX2, CYCS, PAICS, PSME2, RAB6A, ATAD1, AKR1B10, PFKL, LRRC59, TUBB3, LAMB1, EIF4A1, AURKAIP1, ALDOC, RAB1A, EIF3E, RBFOX2, ATP2A2, RPL12, RPS8, HNRNPM, MCM3, DDX39B, RANGAP1, RPL10, WEE2, ATP1B1, P4HB, TMTC3, GART, MTA2, SMNDC1, SF3A1, ESYT2, HSPA4, AKR1B1, COPB2, ATAD3A, ARPC2, NUDC, TUBB, KRT19, NARS1, LCP1, MINPP1, SLC25A6, CTNNA1, SEC61B, CYP51A1, RPL22, HSPBP1, CBFB, VDAC1, NFKB2, TRA2B, TAGLN2, PRKACA, DARS1, PRPF19, LRP1, POLR2H, ZC3H15, RPS29, COG4, RRAS, VARS1, ARL6IP5, PDS5A, SDHA, PSMA7, MTAP, GANAB, RRM1, GNAI2, FCF1, CCT5, RPN2, TOMM40, NUCLEOLIN, GLUD1, ANLN, PRPF4, RPL8, USO1, NCLN, NHSL3, GTF2F1, DDX24, M6PR, ANXA7, MCM5, PUM1, XRN1, RPL11, RPS21, UTP6, AIMP1, PPP1CB, HSP90AA1, QDPR, EIF3B, GLIPR2, RPS23, ST13, FKBP4, TOP2B, RUVBL2, KTN1, ALCAM, HARS1, PURA, CDK1, PTGS2, ANKRD17, SLC25A12, LGALS1, FARSB, UBTF, PA2G4, NFIX, HNRNPH1, STIP1, HSPA9, PRPF40A, PDIA5, ITGA7, ATP1A1, ANXA1, WDR5, ECE1, GNAI3, S100A10, ENO1, ERH, TRAP1, DOCK7, SNX2, OLA1, AP2M1, INTS3, ALYREF, MRPS16, PSMA2, RPL36, RRAGC, ABCA13, FKBP1A, ARL3, RPS27A, PRMT1, RAP1B, NPEPPS, RPF1, ADSS2, UBR4, PGLS, RAI14, CS, GFM1, EIF3M, YARS1, DHRS1, HSD17B10, RPS11, DDX3X, PSMA6, XAB2, PRDX4, IDE, RAB8A, LTA4H, RAP1A, CTCF, TM9SF2, PXK, JUP, ATP5PO, DNMT1, TMED9, SF3B3, LETM1, RCC2, GCN1, AP2B1, HSPA5, NIP7, PSMB7, FAT1, RAB5A, SUPT6H, MAT2A, PABPC1, HRNR, RPL30, ETF1, CSDE1, AFAP1, PTP4A2, ACTN1, RPL7L1, FEN1, PCK2, LSG1, DDX50, PHGDH, ASCC3, HNRNPC, TBX3, PCBP2, RPA1, PRPF31, UBE2I, EIF5B, CBX5, AP2A1, TJP1, MYH9, GDI2, VPS35, DNM1L, CCT6A, SRPRB, KRT2, PSMB4, POLR2E, NOP56, NOL10, PTPN11, CNN3, DLG1, STAT1, U2SURP, POLR2B, YWHAH, APEX1, PHB2, RRP12, PUS7, SCAMP3, GPD2, CCDC47, ACADS, HYOU1, HNRNPA1, HSPA6, PLCB3, S100A4, COPB1, DLST, CDC73, HNRNPR, LGALS3, EEF1A1, PPFIBP1, CRKL, UBAP2L, MCU, MAGT1, AGRN, SLC25A13, KRT8, H1-0, YWHAQ, PCCA, SNX9, PSMC1, PALM2AKAP2, PRPF8, SRP14, SCFD1, LARP7, UTP20, LSM6, DIMT1, MPC2, NPM1, GAPDH, CPNE3, ALDH2, LIMA1, ADSL, SUPV3L1, RANBP2, DKC1, CAMK2B, MAPK3, ACSBG1, MCM7, RPS18, PLOD3, TPM1, FTSJ3, ITGA6, KRT9, TUBA1B, IMMT, LAMTOR1, TALDO1, PLRG1, SMARCB1, RPS2, RPS9, MRPL13, SYMPK, PIP5K1A, CPSF6, NAE1, RPL23, AHCYL2, RPLP0, PRPF6, PTPN6, VAT1, GNB1, PGAM1, PRPSAP2, SNX5, PSMD2, CDC5L, HNRNPUL2, CCAR1, BAZ1A, ATP5F1C, GSPT2, VAPA, PLA2G4A, SLC3A2, HNRNPK, HSPA4L, CTNNBL1, RPL3, RAC1, TARDBP, RTCB, ELAVL1, DAD1, BTF3, PSMB5, VDAC3, FASN, AARS1, ACTR1A, TRNT1, DST, RPL4, PES1, EPS15, CAP1, CYFIP1, DYNLL1, PI4K2A, SF3B1, ARPC4, MLEC, PPIA, STRAP, SAR1B, PREP, ACTR3, RPL21, SIN3A, LMNB1, KIRREL1, RAB1B, RPL27, RPL32, TMED10, PLXNB2, RPS24, NUP160, LAP3, CDIPT, SACM1L, RPS10, AK2, MRTO4, HDGF, ABCE1, PSMC6, PLEC, EIF5A, LZTS2, SNRNP200, SLC25A3, NACA, MYL6, NUP98, SNRPB, FBLL1, YME1L1, TMX3, PYCR1, RPL13, ZNF326, CTNNB1, YWHAG, CARS1, PPP2CA, CNN2, RPL19, TOP2A, SRP68, HSPA8, EBNA1BP2, SLC38A1, ATL2, LMNA, ARF6, MARK2, COPA, RPS14, ACSL4, RPL37, ATP2B1, DLD, EIF4G2, PWP2, PCNA, SLC25A5, RHOA, IGF2BP2, CELF1, PKM, CDK9, IDH3G, KRT5, ARHGDIA, RPL28, KRT1, ABCB1, EHD4, ACAA2, S100A11, DHX9, SNX12, XPO1, LARS1, NOP9, HDAC2, RAB11B, RPN1, SHMT2, CANX, TSN, ARHGEF1, DDX56, PTRH2, MTHFD1L, PUF60, CAPRIN1, SFN, RBBP4, KRT6A, ABCF2, RPL31, PSMA4, CARHSP1, RACK1, MYH10, CFL2, POLR1A, ARF3, LONP1, RIDA, NSF, HNRNPU, PPP1CA, ARPC1B, EEF1G, UBE2D3, CALD1, CSE1L, EMC2, RPS7, H4C1, SPCS2, FXR1, PITRM1, GNAQ, RRAS2, RPS5, CDC42, RPL13A, SF3A3, STOM, RIGI, FUBP1, CAPN2, USP39, ABCC1, COLGALT1, DDX17, AP2A2, DNM2, DRG1, YWHAB, NIPSNAP1, RAB31, VAMP3, CCT4, RAB35, RDX, LSM2, NME1, BZW2, EIF1AX, ACLY, BZW1, FAR1, MTREX, HDLBP, SRP54, SLC25A4, H3-3A, HNRNPA2B1, EEF1D, PRKAR1A, DYNC1H1, NXF1, EMC1, CAPZB, MAP2K1, HNRNPA3, TUBA1A, SMC1A, CSNK1A1, SSBP1, RPS15, ARCN1, PRP4K, CSNK2A1, RPL27A, RBM14, COPS2, SEC63, RAP2B, SBF1, SEC23B, CTNND1, KRT14, NCAPG, ATP5F1B, PSMC4, DHX30, CPNE1, TOMM70, YES1, HLA-A, ACTR2, COPS3, H1-4, CTPS1, DCTN1, RANBP1, SNRPE, MDH2, DDOST, FKBP3, DSTN, RCL1, NAT10, CAVIN1, TCIRG1, POLR1B, DDX42, CNNM4, RPL9, IMPDH2, DDX21, PTBP1, PABPN1, SRM, DNAJB11, CLIC4, CAD, MDH1, ERAP1, ERLIN2, MAPRE1, DSG2, DDX39A, ASNS, MTCH2, PGD, PSMD3, RPS3, NUDT21, UBE2V1, GTF2I, SCRIB, CNOT12, GOT2, DSP, RPL7A, HSPH1, CCT2, AHNAK, MACROH2A1, USP10, WARS1, ANXA6, HMGB1, BCAP31, STT3B, OAT, TMEM214, PRDX5, PRPF3, PCBP1, RRS1, PSMD11, PSMC2, LRRC8C, RPS25, CEBPZ, ALDOA, ITCH, RPL7, MYBBP1A, BUB3, LAD1, UBA1, WDR1, SNX1, PGK1, EIF2S3, DAZAP1, PSMD14, HECTD1, PCMT1, HADHB, CPD, ANXA2, EIF3I, PDCD11, LAMC1, RPL18, EIF4B, SPECC1, UBA6, UBA2, EIF3H, IDH3B, NDUFS1, ITGB4, RPL5, EIF5, RBBP7, SOAT1, WDR12, IFITM3, RPS16, SND1, GPC1, MRPL15, SMC4, LRPPRC, GMPS, CHD4, SRSF7, DDX6, RARS1, FAU, FLNC, RPS6KA4, KATNA1, VPS26A, AXL, EEF2, RIF1, ARPC5L, H2BC9, MYEF2, ITGB1, EIF3K, SSR4, PLEKHH3, GLYR1, TLN1, VCL, RBM28, RHOG, SEC22B, IPO7, CAPZA2, DDX47, TMED7, HSD17B4, SFPQ, EHD1, ATP5PB, ARMC8, G3BP1, OXCT1, MAGOH, ALB, AGO2, RPS28, DOCK9, U2AF2, HMGB2, MCM4, ATIC, UPF1, NAA50, RBM39, HK2, CACYBP, HP1BP3, VDAC2, EIF2S1, FDPS, TPT1, VPS29, UTP15, ERO1A, PUM3, MAP1B, EEF1B2, TIAL1, SPCS3, GFPT1, PDIA3, NUP93, SUPT16H, KIAA1671, UQCRC2, PRXL2A, GPC4, PSMC5, FUS, HK1, RPL6, POR, RPS27, EPB41L2, NRAS, NMT1, FAM120A, BAZ1B, HDAC1, AP2S1, NAMPT, NME2, MPRIP, SPTAN1, UGGT1, NIFK, SNU13, RAB10, SF1, ACADL, YBX1, TRIM28, GNAS, LNPEP, NUP85, PSMD1, SPTLC2, NDUFV1, ACTN4, ABCF1, SNRNP40, DYNLL2, ILF3, PTPRK, SMU1, IMP3, DRG2, RPS3A, SET, HSPD1, UBE2N, ANXA4, SENP3, PPP2R1A, ECHS1, CCT3, FUBP3, MYL12B, PSMD8, EIF4E, EIF4G1, TKT, NOP14, HNRNPUL1, ATP6V1C1, RPL26, XRN2, NAP1L1, GLG1, GOT1, DDX49, HEATR1, OPA1, ACTB, PDHA1, PICALM, FSCN1, PDK1, LARP1, SUB1, CASP3, PDIA4, EIF2S2, KANK2, NUP35, SRRT, NAA15, AP1M1, PDIA6, RBMX, HNRNPA0, EIF3F, SMCHD1, CYRIB, SSRP1, SLC12A2, PSMD12, HSP90AB1, NOP2, SRRM2, SMARCA4, SNRNP70, RRBP1, RPLP2, UGDH, RHEB, RAB2A, RUVBL1, ILF2, SMARCA5, PFN1, IDH2, LDHA, ALDH18A1, SEC24C, POLR2A, TRIP12, NUP155, CTTN, ANXA11, PSMD7, PDS5B, RPL14, PRAF2, C10orf67, SMARCD1, HLA-B, CCT8, CNOT1, CDC37, PRDX6, FN1, PRKAR2B, PPID, ILK, PRDX1, YWHAE, API5, ENO3, OGDH, PYCR2, EPN2, IDH3A, PARP1, NIBAN2, MATR3, CRNKL1, FAF2, HMGA1, SLC2A1, AP1S1, TIMM23, RBM26, PKP3, KHDRBS1, AFDN, MAP4, PFKM, TCP1, NEDD4, MTHFD1, PSMB2, DDX51, SUPT5H, PSMA3, TPM3, FLOT2, SAP18, ANKFY1, BMS1, DDX5, UBE2K, SNRPD2, HBA1, ACSL3, USP14, CLASP2, CHTOP, SMC3, CORO1C, EFTUD2, JCHAIN, TFRC, HSP90B1, CKAP5, STOML2, SLC12A4, MAK16, GSN, SRSF3, ATP6V1A, NOP10, TARS1, ITGA3, AP1G1, SMARCC2, RPS6, PTGFRN, IPO9, DDX46, DHX15, IARS1, MTDH, PPP1R12A, PDCD6IP, RPS4X, AGPS, GTPBP4, TUFM, HNRNPF, ARPC5, CAMK2D, TUBB4B, RALY, RPL15, SGPL1, FLNB, TPR, ATAD2, HSPG2, ARF4, MCM6, PLOD2, PGM1, FKBP11, SRI, DBN1, MYOF, ATP5F1A, DLAT, H3C1, PSMA5, RFC5, RPS12, CLIC1, HIC2, P4HA1, VCP, RASA3, OGT, PPIL1, AIFM1, ARHGEF17, TUBB8, NDRG1, RPSA, EIF3C, ACAD9, SPECC1L, COL18A1, PAPOLA, PSMB3, HIBADH, RPL23A, STAT3, RPL35A, TOP1, GAK, ADGRL2, RBM42, DDX19A, SNRPA1, EZR, ACOT7, CTBP2, NUP133, PSMC3, RAB7A, KIF5B, AHCY, ARFIP1, RPS13, CAND1, LRFN2, VIM, LAMA5, BYSL, RPL18A, EIF3A, NOP58, CLUH, COPG1, MCM2, SRSF6, IMP4, FRG1, CAPG, YWHAZ, RPL38, PPP1CC, UCHL5, TPI1, UBE2M, PDLIM5, IQGAP1, ME2, RAB14, KRT10, PABPC4, TXNL1, CALR, HADHA, SH3GL1, RTN3, TOMM20, FLNA, TSG101, CUL1, NDUFS3, GCAT, RPS27L, EIF3L, GPI, TMPO, KARS1, SEC61A1, RPF2, FKBP2, MYO1C, RPS15A, OTUB1, SRP72, CUL4B, SEC31A, TES, SRSF1, CSNK2B, GNB2, ACO2, SPTBN1, GPR39, SRPRA, PDHB, SUCLG1, MCMBP, ARL8B, CCT7, RPL17, CUL3, WDR3, HNRNPL, ECPAS, HNRNPLL, STT3A, SUZ12, EIF3D, EPRS1, HCFC1, RAN, RBPJ, SNTB2, MYO5A, HNRNPAB, CLASP1, SNRPD1, ERCC2, SF3A2, SDHB, TMED2, KPNA2, EIF4A3, SNRPG, DYNC1LI1, USP4, FBL, CLPTM1, SURF4, XPO4, MYDGF, GJA1, PPIH, SRC, DTD2, RBM25, EWSR1, PSMB1, RPL35, DDB1, MSN, RPS20, HNRNPD, DDX54, ANXA5, ITGAV, NONO, RPS6KA2, PSMD13, RPL36A, NSUN2, ELOC, SF3B6, SUMO2, ENO2, CFL1, SYNCRIP, CBX3, IPO5
Column: 41467_2025_57767_MOESM4_ESM.xlsx-replicate_1-Gene_names

Genes (1119): HNRNPH1, KRT19, RBBP7, RPL10, PCBP1, KHSRP, AIFM1, ALB, TMX3, WDR43, CTTNBP2NL, GANAB, RCL1, SF3A3, RPS4X, DDX54, RPA1, UQCRC2, TPR, CCT3, CLIC1, SMCHD1, RAB6A, ARF3, APOC3, FERMT2, PCCA, MCM7, AP2A2, ARL1, TPP2, ACO2, DBN1, MACROH2A1, KPNB1, COPS7A, CUL3, DDX41, UBE2N, HK2, PSMD6, CCT5, SRP54, WDR1, PPP1R12A, PSPC1, H2BC9, RACK1, BTF3, GCAT, ATL2, RCC2, DHX30, ACADL, ITGAV, MCM4, PPP1CB, FLNB, PABPN1, ACTN4, SLC25A13, SFPQ, HNRNPA0, VPS26A, ACTC1, STT3A, PRPF19, FUBP1, LDLR, RPL10A, SNRPG, ECE1, LPP, ARPC5L, SEC31A, TUBB2A, DDX19A, ETFA, PPA1, CYCS, STRAP, PEAK1, RPL19, RPL5, KRT33B, XAB2, RBM28, DPYSL2, SRI, SRSF6, HSPE1, SNU13, DSTN, LRRC59, UBE2K, SCFD1, RPS29, GMPS, COPS2, RRBP1, PSMC3, MAPRE1, HYOU1, ADSS2, CCAR2, ADGRL2, HNRNPC, ARPC2, SCP2, MYO1C, CAP1, HSPA4L, EIF3D, PSMC4, HSP90AA1, RBMX, UBE2M, PDIA3, ACTR3, FN1, MYH14, SNRPD1, ALDOC, SDCBP, HP1BP3, DNAJC10, RCC1, PRP4K, POLR2E, POR, DDX23, EEF2, HNRNPF, ESYT2, KRT82, SF3B3, ERBIN, BZW1, HELLS, DDX3X, TNPO1, RPS19, DDX17, STXBP1, PABPC1, PDIA5, SRP72, SDHB, CYP51A1, NHERF2, ABCB1, MRPL44, RTN4, PGK1, YWHAB, ASNS, BCLAF1, TUBA1B, ATAD2, ARL3, RPS14, SPCS3, TJP1, RBM25, RPL28, PPP2R1A, CCT8, DST, SRGAP2, SRSF2, DLG1, GAPDH, CORO1C, PPP2R2A, PLCB3, AHCY, BZW2, HNRNPA1, NUP35, KATNA1, PPIL1, PPP2R5D, PPIA, ABCF2, RALY, TOMM70, NUDT21, AFAP1, TUBG1, SNRNP40, TXNL1, TALDO1, PKP3, SEC22B, PAFAH1B1, NMBR, NDUFS3, VAT1, NOP2, INF2, CLUH, ARHGDIA, PSMC2, DDX6, PIP5K1A, SUPT5H, COPA, ITGA6, SPTBN1, HSPG2, RPL7, PRPF40A, PFN1, MAGI3, PRDX5, HDAC1, HSD17B4, NIP7, ALDH18A1, CCDC47, NUP160, SRP68, SSBP1, VDAC2, DNAJB11, MTSS1, SCAMP3, ITGB4, RBM42, RPL21, DLST, ACSL3, TMED9, KPNA2, ATP5F1B, GPC1, QDPR, BAZ1A, NAA15, HEATR1, DDX39A, CDH1, LIG1, MDH1, RPS11, FKBP4, RUVBL2, DHX15, BRIX1, DDX18, RPL35A, CFAP20, KRT1, RPS9, LAMB1, PHF5A, EIF3H, YME1L1, MYL12B, KRR1, BCAS2, ALYREF, PSMD4, H2AZ2, ALCAM, CAND1, CLPX, PSMA6, RPN1, IPO7, RAB2A, LMF2, PDCD6, SUCLG2, TAGLN2, PPFIBP1, SUPT6H, PSMD11, AKR1B15, CKAP5, PLXNB2, NIBAN2, PSMB7, CAMK2D, RALA, UBE2V2, ACLY, NIPSNAP1, ACIN1, RRP12, COLGALT1, LSM2, HADHA, VPS35, NEDD4, SLC25A3, CCT7, KRT8, BCAP31, PDIA6, FTSJ3, AP2A1, SLC12A2, PSMB1, ZFR, PPP2CA, PARP1, EIF3F, PCBP2, CPSF6, PSMA1, TPM1, PARK7, HNRNPU, PBK, GFPT1, PTPRK, NOL10, NPM1, CPNE2, HNRNPA2B1, LRRFIP1, RPF2, MESD, S100A6, NNT, LRP1, ABCE1, ECPAS, BYSL, TJP2, HLA-B, PLEKHH3, LASP1, DLAT, SNRNP70, RAB18, PCNA, RPS25, ARPC5, SGPL1, SRSF7, GNG12, HMOX2, RBPJ, MSN, SPTLC2, UBE2I, MRPL15, DDX47, JCHAIN, CYFIP1, PUM3, ZC3H15, DSP, PCK2, RPL24, CSE1L, ANXA3, DHCR24, LIMA1, GLG1, EPN2, PSMC5, HSPA5, ST13, PDIA4, SYNCRIP, AIMP1, PRPS1, NAA50, VCL, HARS1, YBX1, RAP2B, PTBP1, NAP1L1, SOAT1, SCRIB, OTUB1, RBFOX2, PDS5A, ANXA6, PLOD3, ATP5PO, PLRG1, ARL2, FUBP3, RARS1, RPL35, IDE, PRPSAP1, FBL, PRPF31, MARK1, ATP5PB, CDK1, CSTF3, HADH, FKBP3, SLC2A1, MTCH2, RTCB, LONP1, EIF4E, GCN1, SMARCC2, COPB2, MYH9, MYADM, STOML2, SEC23B, RHOA, YWHAE, SYMPK, XPO1, YWHAZ, PABPC4, ATP5F1C, DNM2, SLC25A12, SMC4, GNAI2, SRSF10, CDC5L, PLAA, TRA2B, PWP2, SLC12A4, GSN, ATP2B1, FDPS, AFG3L2, EHD4, RPL18, CFI, HDAC2, ETF1, ANXA1, SEH1L, PHB1, HECTD1, TMOD3, PSMD2, RPL22, EIF4A3, RPLP2, ELAVL1, MDH2, PDCD11, USP7, ANXA2, S100A10, RPL23, ANXA5, HSPA4, SHTN1, UBA1, CTTN, PALM2AKAP2, EPHA2, RPL27A, SNRNP200, ALDH2, SMU1, SERPINH1, KRT14, NAT10, SF1, ATP6V1B2, S100A4, SAR1A, PTP4A2, IGF2BP2, GTF2I, MTA2, EIF5B, MPRIP, RPS3A, RAN, ILF3, KRT10, SUPT16H, SMC1A, RPS19BP1, EMC4, HNRNPUL2, EIF4G1, FXR1, SUB1, CUL4B, RAI14, EWSR1, CALD1, RPS6, UGDH, TLN1, RTN3, HNRNPA3, DDX27, PRMT1, CFL1, JUP, GOT2, UPF1, CPNE3, BAX, TUBB, XPO5, SLC25A24, KRT81, MCM5, PLS3, CAPZA1, ANKFY1, PSMB5, USP39, KRT17, EEF1A1, CANX, P4HB, CFL2, PURA, CLIC4, RPS16, DLD, PUF60, HSPA8, RPSA, PSMA4, PUS7, DDX46, ARHGEF1, UCHL3, EIF3C, LAMC1, DNM1L, IMPDH2, NOP58, PSME3, KRT33A, PSMA5, RSL24D1, RPF1, DHX9, RAP1A, SNX2, ARPC4, VIM, COPB1, ACTR2, DAZAP1, ENO1, KRT2, TFRC, RPS27, ACTN1, DYNC1I2, HNRNPL, GNAS, CNN2, PGAM1, HNRNPM, GLS, CLPP, SNRPA1, LAMTOR1, TRAP1, EIF2S2, TIAL1, CAD, LZTS2, TCERG1, LGALS1, STXBP3, PAK2, EIF3I, IMMT, G6PD, LNPEP, OLA1, CNNM4, NUCLEOLIN, AHSA1, KRT9, NOP14, CTNNBL1, DYNC1H1, KRT38, NCAPG, NUP107, FAT1, RPL36, LRRC15, DDX56, ANXA4, RPS20, DCTN1, TOP2A, FSCN1, FAM120A, RRAS2, RPS21, SOX2, INTS3, NOP10, ARCN1, PDCD6IP, EIF3A, EIF3G, LGALS3, ERO1A, HSPH1, EIF4G2, ETFB, RAC1, MAK16, RPS28, PDK3, CELF1, YWHAG, SRSF1, INSR, RPS24, LRPPRC, HNRNPAB, RBM39, CCT6A, PRKCA, LMAN2, SRPK1, TRIM28, MAGOH, RFC5, NME2, VAMP3, PLEC, FASN, VARS1, PSMD13, CMTR1, PYCR1, AP2M1, TPI1, SUCLG1, UTP3, HMGB1, VDAC3, RPS27L, TSG101, DARS1, AKR1B1, RER1, PHGDH, GTF2F2, RPS26, FH, PSMA3, RRS1, SEC63, PTGS2, NME1, SMARCA4, FMNL3, RPS10, PGD, RPL8, RPL38, RPS2, GPD2, SRP14, NDUFV1, RPS23, EMC7, TMED10, EPS8L2, KRT6A, VAPA, CLASP2, CSNK2B, CNP, CYRIB, G3BP1, TIMM23, SRPRA, RPL6, GFM1, EIF3K, PICALM, MYO5A, TMEM214, PHACTR4, EIF2A, GPI, TRA2A, PUM1, BMS1, SPTAN1, EEF1G, UTP4, TCP1, ATP6V1A, LRRC8C, H3C1, CLPTM1, CHD4, RPL31, RPS13, RBM14, SON, RANGAP1, AP1S1, RPL37A, RPL15, CUL1, RPL17, TOMM40, PRDX1, NHSL3, PLA2G4A, LDHA, SPECC1, PKM, PES1, SUMO2, CTNNA1, IDH2, RHOG, RPS27A, RPS18, RPL3, YES1, SMC3, DNAJA1, ME2, KIF5B, UBE2D3, SND1, SRRM2, UTP20, UGGT1, MTDH, YWHAQ, HNRNPLL, MTHFD1L, CSNK1A1, RPS17, RPS3, BUB3, RPL30, PSMA7, NSF, HRNR, SEC61A1, RPL7A, UQCRC1, COPG1, MINPP1, KATNAL2, NOC2L, MPC2, PLOD1, SACM1L, NACA, NPEPPS, FAF2, NRAS, FUS, CTNND1, PRPF6, ITGA3, SF3B2, TMPO, KRT83, PRDX6, CS, SLC25A4, PSAT1, EED, PSMA2, DRG1, EMC1, WEE2, SNRPB, VDAC1, RPS8, RPL36A, EBNA1BP2, HMGA2, PSMB3, PFKL, SEC61B, TUFM, RPL11, PPP4R3A, HIC2, TRIOBP, LMNA, IFITM3, ACAD9, PSMD12, HNRNPR, NDRG1, MAP4, EIF4A1, RIGI, SF3A1, ARF4, RPL13, CNOT1, GTPBP1, NUP155, DYNLL1, RPS12, HSP90AB1, NUMA1, CTPS1, OGT, NSUN2, RPLP0, KARS1, OAT, CAPZB, U2SURP, LARS1, SPCS2, AP1G1, NDUFS1, KHDRBS1, CARHSP1, DDOST, TPM3, PHB2, SERBP1, USP10, RAB7A, NOP56, CALR, TMEM165, RDX, FARSB, FARP1, KDM1A, PTGFRN, MAP1B, DDX21, IDH3B, PDHA1, H1-0, TCIRG1, MTAP, IPO9, GNB2, RPS15, ACSL5, DDX24, ELP3, TARS1, EIF3E, HCFC1, BAZ1B, CLTC, PLOD2, PPID, U2AF2, PSMD7, ATP1A1, PRXL2A, DIMT1, XRN2, DHRS1, TUBA1A, DCAF13, HSD17B10, MCM6, HCCS, EPRS1, CDC42, EIF2S1, EIF2S3, NMT1, AP2B1, RPL14, IDH3A, CAPRIN1, EPB41L2, EEF1D, CARS1, RPL18A, KRT31, RPS5, HSPA9, VASP, HNRNPD, RPL12, PDLIM5, PSMD3, CASP3, MYH10, CBFB, IPO5, IER3IP1, USP14, RPL27, KRT86, ELOC, LARP4, SMARCD1, RPL39, NUP98, EMC2, ARL8A, EIF3M, RAB12, PRPF8, UBA2, RAP1B, VCP, ATIC, KPNA3, ARHGEF17, RPL4, FLNC, PSMB4, ACTB, ACTR1A, EIF5A, SLC25A11, PALLD, GNB1, EIF1AX, CARMIL1, HDLBP, SH3GL1, FAU, CYB5R3, POLR2B, OPA1, TOP1, RPL32, PTRH2, KTN1, SNRPD2, SF3B1, THRAP3, HSP90B1, DKC1, ATP2A2, HSPD1, DDX39B, SDHA, EIF4B, TMED2, MATR3, SRSF3, GET3, SRPRB, ARL8B, MCM2, MTREX, TOMM20, RAB14, SET, MRPL22, PRPF3, ATAD3A, AARS1, PSMD1, EIF3B, EIF3L, PA2G4, ERLIN1, H1-4, UBAP2L, CCT4, EFTUD2, NUP205, HDGF, TPT1, DOCK7, P4HA1, TUBA4A, ENO3, ELOB, EZR, KRTAP4-8, STAT1, AHNAK, NCLN, NONO, CPNE8, SHMT2, GART, RAVER1, PI4K2A, SRRT, GOT1, ARPC1B, XPNPEP1, SMARCA5, AK2, LMNB1, DDB1, SMC2, STIP1, RAB1A, RBBP4, HSPBP1, RPN2, PSMC1, SFN, GDI2, CNN3, AP1M1, FKBP11, PAICS, CBX3, PAPSS1, ITGB1, MYEF2, BAG3, PITRM1, CSDE1, GLUD1, IDH3G, NARS1, MAT2A, DDX5, KRT85, IMP4, ENO2, LAMA5, ZC2HC1B, FAR1, ANXA7, HADHB, TUBB4B, APRT, CCT2, RPS15A, CSNK2A1, CGN, RAB5C, TRNT1, ATAD1, RAB11B, HNRNPK, ERP29, ERH, ILF2, NUP93, GTPBP4, OXCT1, IMP3, PDS5B, TKT, AP2S1, TXNRD1, FLNA, API5, KRT16, MYL6, SLC25A5, HLA-A, CAPG, POLR2A, S100A11, PPP1CA, ALDOA, RPL23A, RAB1B, NASP, RPS7, ARF6, ATP1B1, HK1, H1-5, RUVBL1, CHTOP, YWHAH, TSN, RIDA, PSMC6, SF3B6, EHD1, TUBB6, ACOT7, TARDBP, OGDH, CTNNB1, SAP18, KRTAP2-2, CYC1, SART1, STOM, MYOF, MRTO4, GRWD1, RPL13A, RPL34, RAB35, RPL26, IQGAP1, MYBBP1A, PDHB, ATP5F1A, FKBP1A, MCM3, MAP2K1, RFC4, PPIB, H4C1, ANXA11, SERPINB6, KRT5, USO1, RPL9, CNOT12, AFDN
Column: 41467_2025_57767_MOESM4_ESM.xlsx-replicate_2-Gene_names

Genes (1126): FKBP4, POLR2B, DDX42, NAT10, HSPE1, UTP15, EIF4G1, PSMC4, PES1, MDH2, SEC63, PABPC4, TPT1, NUP155, HIC2, PSMA1, TIAL1, IGF2BP2, ATP5PO, HSD17B8, ANXA2, TOMM70, LRPPRC, PPP1R12A, ARCN1, UBA1, SRPRB, RPL7, PLA2G4A, MAT2A, TKT, STT3A, FLNB, MYO1C, OXCT1, RBM39, NDUFS3, HMGB2, DLST, MSN, DDOST, DYNC1H1, NACA, GPD2, PRDX5, SEC61B, SEC61A1, TALDO1, LMNB1, RCC1, PDCD11, PLXNB2, SLC25A3, CNOT12, RPS15, RBM25, ITGA3, HMGB1, MCM3, LRRC8C, NAP1L1, HNRNPUL2, SERBP1, HDLBP, RAB11B, MRPS9, ANXA1, POLR2E, CCDC6, NUDT21, HSPBP1, P4HA1, FSCN1, DYNC1LI1, FAR1, SNRPD2, SMC3, PTGS2, TSG101, MARK1, NME1, HCFC1, USO1, ACTR2, ACLY, ATP6V1A, NSF, GAK, DDX17, TCIRG1, NUP98, BZW2, NAA50, RAB14, DNM1L, PPP4C, IDH2, GDI2, AP2S1, UBE2C, RAB12, UQCRC1, ACADL, ILF3, PUM1, PRDX6, WDR74, NOP9, SLC25A24, FARSB, ANXA5, EWSR1, H4C1, PPID, ACSL4, BUB3, EIF3J, CSNK2B, SNRPD3, UBE2I, DKC1, TCP1, RUVBL1, MACROH2A1, DNAJC11, EIF4A1, LGALS3, NUP133, FRG1, HNRNPR, TRA2A, PRPF3, CCT5, TSN, SF3B3, CAPRIN1, ME2, COPS4, DTD2, AP2A2, CASP3, DDX6, MYL6, DDX49, RPS17, PSME2, HDGF, ARL8B, MTHFD1, HSPA4L, DDX54, RALB, RPL17, ABCC1, TFRC, SNX5, EIF3F, SUPT16H, CCT2, PPIA, PLCB3, NEDD8, ESYT1, PTK7, ITGB4, UTP4, EIF3A, TMEM43, LMNA, DIS3, RPL35, HSPA4, SHTN1, ITGA6, YWHAB, NUP160, CDC37, NT5DC3, FLNC, EIF4E, CCT7, CSE1L, ACOT7, MRTO4, TPM1, DCTN1, RAC1, CELF1, NUCLEOLIN, CANX, COPS2, PC, HSP90AA1, SRP54, BRIX1, GNAI2, ATP2A2, SPTBN1, PSME3, PHB2, HADHB, CLPX, CAD, SLC25A13, PRMT1, ATP5F1A, CAND1, LRP1, LRRC59, PHB1, SNRPA1, ATP6V0D1, AP1S1, AHCY, RPL19, TMEM214, LMAN2, SSRP1, PDHB, DYNLL1, API5, CDC5L, SMARCD1, RPL15, APEX1, UQCRFS1, CHTOP, CKAP5, SRI, NARS1, NPM1, IPO5, THRAP3, CDIPT, POLR2A, PRDX4, MYO5A, VDAC3, LARP4, TNPO1, SRM, IDE, ECE1, SDHB, PTPRK, RBBP7, TUBA4A, SLC12A2, RPS20, ANXA4, CPNE8, FN1, LRIG1, BZW1, DST, TARDBP, HNRNPC, FAF2, DNMT1, PWP2, QDPR, PSMD2, RPS7, YBX1, PGK1, FLNA, PDIA4, MAPK1, RPS13, EIF3D, CAP1, MCM4, RPLP2, RANBP1, HNRNPM, FXR1, AXL, PCNA, MYL12B, FUS, SLC25A12, ATP13A1, TMEM165, EIF1AX, KRT6A, PDS5A, RPS12, PSMB5, PKP3, ARL3, ESYT2, RDX, CPNE1, SOX2, RPL32, PYCR1, RPL26, HNRNPA3, TOP2B, TPI1, HNRNPH1, NOP10, RABL3, IDH3B, CYFIP1, TUFM, NOP16, GPC1, IMP4, RPS28, HARS1, ETFA, PPIB, RPS23, OAT, SSR4, CNP, RACK1, RPS26, PRPF6, RPS18, ATP5F1C, RAB7A, MTDH, ISYNA1, RPL22, AFG3L2, YWHAQ, HNRNPLL, ARF4, AIMP1, GLS, PPP2CA, U2AF2, PPP2R5D, HK1, GLYR1, CNN2, ATAD1, NCAPG, RAB31, MCM6, UBE2M, ALDH18A1, PSMD3, WDR5, SAR1A, RAB8A, UBE2K, OLA1, PLRG1, KPNB1, CORO1C, RAI14, S100A4, MATR3, CPD, EIF2S3, IDH3G, SNRNP200, TOMM40, ITGB1, MTCH2, TPR, ARF3, HDAC2, TUBA1A, H3C1, PARP1, ATP5F1B, GCN1, RAB1A, CCT8, FAM3C, ABCE1, PALM2AKAP2, H2AC6, RARS1, KTN1, CBX5, EIF3M, UNC45A, CTNNA1, MTA2, TAGLN2, RTN3, ALDH2, HRNR, EPRS1, DIMT1, DDB1, MRPL22, PSME1, LMF2, PDLIM5, CPSF1, GNL2, FERMT2, RPL4, VIM, CLPP, RPL9, RFC5, PRPF8, YWHAG, PDS5B, COPG1, RPL6, NOL10, DRG1, BMS1, PLOD3, HSPA8, XPNPEP1, EIF4B, KRT2, DLAT, RRP7A, SRP68, MCM5, IDH3A, DHX15, LSG1, LSM2, SLC2A1, PRPF40A, H2BC18, NVL, RPL13A, EMC2, TPM4, BAZ1B, HSPD1, G6PD, PITRM1, SRRM2, RGPD1, CTPS1, AIFM1, COG4, SUPT6H, ATP1A2, TXNRD1, S100A6, CTNNBL1, PSMA5, MAPRE1, PSMC5, RAB1B, EEF1D, CDK1, SRP14, PRDX3, NOC2L, EHD4, SERPINH1, CYB5R3, H2AZ2, PSMB6, SUCLG1, CPNE3, GART, PTGFRN, KPNA3, RBM28, GSN, AK2, RBMX, UBE2N, IMMT, TRIOBP, NUMA1, NIP7, HNRNPF, PCBP2, RHOA, COPB1, RPL18A, GRPEL1, GFM1, ACO2, NUP205, RPS3, TMED7, MAGOH, KPNA2, CHD4, RAE1, AHNAK, IQGAP1, DDX41, GFPT1, NIPSNAP1, PPP1CA, NIBAN2, ARHGEF1, CDC73, CBX3, RPL11, HNRNPK, SEC11A, PRXL2A, DCAF13, PAK2, SF1, SNRPB, NUP35, CCAR1, KHSRP, PSMD11, BTF3, KRT1, CAPZB, ADGRL2, GTPBP4, S100A11, VARS1, NT5E, HP1BP3, ARPC4, RPL39, CFL2, PSAT1, RFC4, DAZAP1, CLPTM1, CRKL, VASP, IPO9, DBN1, ADSS2, PSMB4, GALK1, RPS2, PSMA6, RPS11, PRPF31, ACTB, RPL10, PTP4A2, PSMC6, RPLP0, HADHA, NCKAP1, VDAC1, FBLIM1, RAB5A, SUPT5H, NPEPPS, PSMA2, FASN, CYC1, SPECC1, RPL28, FASTKD4, ACTN1, ETF1, CDC42, NFKB2, SCRIB, RPS6, MTREX, MAGI1, VCL, HNRNPD, PPP1CC, STX8, LAMB1, GANAB, CEP170, HNRNPU, LONP1, RPF1, TMED10, ATAD2, PFKL, PSPC1, TMOD3, RRS1, COPB2, SFPQ, PREP, SMARCA4, CUL3, SBF1, IMP3, PURA, YARS1, SRSF6, DPYSL2, SF3A2, FKBP3, KRT14, CUL4B, CAPG, EIF2S2, RAB5C, WDR43, RPS19, ENO3, CLIC4, MPRIP, DDX47, KATNA1, SEC31A, KARS1, GCAT, SNRPD1, ANXA3, RPS27, WARS1, SH3GL1, LRRFIP1, RRP12, USP39, RPS14, G3BP2, HSPA9, GOT2, SF3B1, GAPDH, HSPH1, PPP3CA, VIRMA, LPP, H1-0, ARF6, UBE3A, PDIA3, SSBP1, MYBBP1A, GLIPR2, SMARCA5, LAMA5, DLD, VPS35, EFTUD2, RBM15, ETFB, LIMA1, YWHAE, HNRNPAB, KRT5, XRN2, RPL8, PPP2R1A, ARHGDIA, ATP1B1, UBAP2L, G3BP1, RUVBL2, TM9SF2, YWHAZ, FHOD1, EIF3B, SEC22B, PICALM, PRPSAP2, MTAP, SGPL1, ACTC1, KRT10, CSDE1, MRPS23, MYO18A, RBPJ, RBM14, PAWR, UGDH, PGAM1, TJP1, DNM2, PSMD7, RPL36A, ENO2, ABCB1, ATP1A1, HSP90AB1, FKBP2, DHCR24, RCC2, ELAVL1, MTHFD1L, DDX21, RPL24, ERLIN2, ELOC, DDX23, ALCAM, ACADS, VCP, AP2M1, FARP1, RBM34, PHACTR4, FAM120A, USP14, DLG1, VAPA, RPL34, UBA2, RPS24, PLAA, YWHAH, MLEC, TPP2, IMPDH2, LDHA, HNRNPL, P4HB, RPL30, DARS1, FAU, PLOD1, VPS29, RPL13, VAT1, RPS21, ACAA2, NXF1, LARP1, CYP51A1, RPL10A, MYEF2, WDR3, ANKFY1, ANXA11, CAMK2D, ACTR1A, EIF2B2, RPS16, EMC1, NMT1, CLTC, MCM2, ARPC5L, GLG1, EEF1G, RAB2A, ALYREF, RASA3, HUWE1, MCU, SDHA, EPB41L2, TUBB, EPHA2, LCP1, RPN2, SRSF3, PRPF19, SFN, DHRS1, PUM3, RPL31, NONO, FUBP3, RPS27L, PSMC1, FKBP8, CNNM4, FBLL1, ERBIN, TPM3, EIF4A3, GNAI3, PFN1, RAP2B, CYCS, PSMD12, CTTN, HELLS, AARS1, GNAS, EIF3L, USP15, ARPC2, TRAP1, EBNA1BP2, PI4K2B, HSP90B1, PDHA1, PTBP1, RPL27, PSMB3, NUP188, RHEB, AGPS, RTCB, RPS5, RALY, HNRNPA0, NRAS, ACTN4, COLGALT1, UGGT1, RPS4X, RAB18, NNT, RPL23A, DDX3X, NME2, LNPEP, EIF3C, RPS3A, CLASP1, RPSA, RPL36, ENO1, SET, EIF5A, SRPRA, NCLN, SLC25A4, NEB, SNRNP70, CGNL1, DDX46, CPSF6, TXNL1, ALDOC, SPTAN1, HK2, TMED9, JUP, LTA4H, GMPS, RPL23, NSUN2, NOP58, FBL, KIF5B, ATP5PB, H1-5, COPA, DEK, DDX39B, GTPBP1, PIP5K1A, ILF2, NAA15, AFDN, HNRNPA1, AP1G1, GPI, VAMP3, RPL27A, HLA-A, DUT, EIF4G2, ECPAS, TUBB4B, MSH6, GNAQ, SNRPG, PPIH, ARL8A, PABPC1, ACSL3, HMOX2, DPYSL5, CDO1, ANXA7, AP2A1, CHMP6, IARS1, NDUFS1, HSPA5, UQCRC2, SF3B2, EIF2A, RPL5, PA2G4, PARK7, PRP4K, ZC3H15, PUF60, RPS29, RCL1, TRIM28, SND1, UTP20, SMC1A, GNL3, KATNAL2, PSMA7, CCT3, SF3A1, SRSF5, GNB1, NOP2, PLOD2, WDR1, SMARCD2, CTNND1, DDX19A, PGD, ALDOA, MDH1, CCT4, H1-4, MYH10, ADAR, TLN1, DNAJB11, FDPS, EIF3I, DNAJA1, ABCF2, IPO7, ANXA6, PLS3, NDC1, RPL37A, TMPO, COPS7A, PHGDH, TOP1, CSNK1A1, MCM7, DDX56, NDUFV1, STIP1, SAP18, RAB6A, HYOU1, CLIC1, CCT6A, PAICS, OPA1, RRBP1, NUP93, CALR, MRPL47, FTSJ3, STRAP, LARS1, ITGAV, RPL12, PDCD6IP, EMC6, MRPS16, RHOG, PARD3B, RPS10, SYMPK, RPL37, SUB1, CTNNB1, TOP2A, MYH9, AFAP1, RAN, SLC25A11, ANLN, SACM1L, NAE1, GNB2, RPS15A, METTL16, EEF2, DSG2, RPL7A, LAMTOR1, KIRREL1, SHROOM4, DDX5, RPL21, SRSF10, DDX27, LIMD1, MAK16, SLC25A5, RPS19BP1, SEC23B, SRSF7, HSPG2, AKR1B1, STAT1, RRAS2, RANGAP1, SF3B6, ITPA, SCAMP3, CCDC47, SOD2, UTP3, PABPN1, NEDD4, SNU13, PTRH2, RPS8, PPIL1, OGDH, PCBP1, PSMD13, NDUFA13, C10orf67, SF3A3, RPF2, ACTR3, NCR3LG1, SLC25A6, MYOF, KRT9, DAD1, RPL35A, SEC23IP, LBR, PCK2, EIF3E, PSMA4, RAVER1, ERO1A, EIF2S1, UBE2V2, GTF2I, SERPINB6, PLEKHH3, RBBP4, RAB23, PKM, RPN1, SHMT2, SRP72, H2AC18, ARPC5, MAP2K1, RPA1, FCF1, PSMD6, SNRNP40, WDR75, RPS25, CYRIB, ST13, SMC2, S100A10, GOT1, CSNK2A1, DDX39A, OGT, RPL18, NDRG1, BOP1, MAP1B, MAP4, TRA2B, AIMP2, TARS1, ARPC1B, EIF3G, RPL14, PRDX1, PSMB7, RPS27A, TUBB2A, ATP2B1, CAPN2, LIG1, HEATR1, IFITM3, SMC4, LAMC1, TUBA1B, CFL1, CNN3, LGALS1, EIF3K, CARS1, EEF1A1, PLEC, XPO1, SRSF1, DSP, KRT16, MRPL15, SMARCB1, AP2B1, PSMC2, PSMB1, GLUD1, CUL1, PSMD1, FUBP1, ACSL5, HLA-B, RRAS, HSD17B4, U2SURP, RPL38, XPO4, HNRNPA2B1, EHD1, POR, PRPS1, NOP56, ATAD3A, RPS9, YME1L1, SNX2, PPFIBP1, PDIA6, DHX9, HSD17B10, EIF5B, CS, SRRT, FKBP11, DDX18, SCFD1, KDM2A, VDAC2, RPL3, SYNCRIP, FKBP1A, EIF3H, ERH, KRR1, ALB, OTUB1, CNOT1, PSMC3, RAP1B, ATIC, KRT8
Column: 41467_2025_57767_MOESM4_ESM.xlsx-replicate_3-Gene_names

Paper: PMC11910615 (part 1 of 4)
